Source: Rummagene, which extracts columns of genes from supplementary tables. Genes are given as human symbols even where the study used another organism, and not in the table's order.

Genes (25): ATM, BARD1, BRD7, BRIP1, CD44, CD82, EGFR, ERBB2, ERBB4, FOSL2, FOXG1, HIP1, HTT, JUN, JUNB, MAP3K8, PLK1, PPP1R13L, RALGDS, REL, SLPI, TAPBP, TP53, UBE2K, UHMK1
Column: BMRI2015-213750.nxml--Breast_cancer
Caption: method is able to predict more known and unknown disease genes than existing methods. **Table 2**  Top ten genes predicted for ProSim, PRINCE, RWR, and DADADADATP53AURKARHOARETNTRK1CCND1BUB1BBRCA2EP300GABRB1AKT1INSPSEN1JUNHNF1AALBNEUROD1CEBPARAC3SFRP2PAX2CASP8WT1RB1MAPK8

Genes (24): ATM, BRCA1, BRCA2, BRIP1, CDKN2A, CUL9, DGCR2, EGFR, ERBB4, H2AX, HTT, JUN, MRE11, MSH2, NBN, PATZ1, RAD50, RRM2, TERF2, TIE1, TP53, TP53INP1, TP53RK, VRK1
Column: BMRI2015-213750.nxml--Colorectal_cancer

Genes (30): ATM, BACE2, BRD7, CALM1, CASP8, CCND1, CD19, CD44, DGCR2, ERBB2, HIP1, HTT, HUWE1, IGF1R, JUN, MAP3K8, MAPK3, PAX2, PIK3R1, PPP1R13L, PSEN1, RAF1, RNASEL, SVIL, TAPBP, TP53, TPX2, TSG101, UBE2K, UHMK1
Column: BMRI2015-213750.nxml--Unnamed_2

Genes (29): ABCE1, AKT1, APLP2, AR, ATM, BUB1B, CALM1, CASP8, CCNE1, CD44, ERBB2, FNTA, FOSL2, GSTM4, HTT, ICMT, IMPDH2, JUN, KLF4, PIAS1, PIK3R1, PLK1, RAD17, RAF1, RASSF2, RNASEL, SHOC2, STAT5A, TP53
Column: BMRI2015-213750.nxml--Unnamed_3

Genes (16): AKT1, APBB2, CASP8, CBL, CCND1, CTNNB1, HNF1A, HTT, JUN, KIT, LYN, NRAS, PIK3R1, PSEN1, TP53, VAV1
Column: BMRI2015-213750.nxml--Unnamed_4

Genes (30): AKT1, APBB1, APC, APLP2, BACE2, BLMH, BRCA1, BSCL2, BUB1B, EP300, EXO1, F12, GATA5, HADHB, HNF4A, HSD17B10, IAPP, INS, JUN, MAFA, MAP3K13, MLH1, MSH2, NAE1, NEUROD1, OGG1, RHOA, RNF139, SLC2A2, TP53
Column: BMRI2015-213750.nxml--Unnamed_5

Genes (23): AKT1, APBB3, AURKA, BLMH, BRCA2, BUB1B, CASP8, EP300, HNF1A, HTT, IL3, LYN, MAPK8, NRAS, PAX2, PCBD1, PIK3R1, PLN, PSEN1, RAC3, SFRP2, TP53, WT1
Column: BMRI2015-213750.nxml--Unnamed_6

Genes (25): AKT1, ALB, AURKA, BRCA2, BUB1B, CASP8, CCND1, CEBPA, EP300, GABRB1, HNF1A, INS, JUN, MAPK8, NEUROD1, NTRK1, PAX2, PSEN1, RAC3, RB1, RET, RHOA, SFRP2, TP53, WT1
Column: BMRI2015-213750.nxml--Unnamed_7

Paper: PMC4538409
